Gene lists read by software from the paper's tables and supplementary files (Rummagene). Names were converted to human gene symbols, whatever the organism studied; row order is not kept.

Genes (99): AXIN2, ACSL6, BTG1, EMSY, ARHGAP5, ACTB, AKT2, ABL1, BRIP1, BCL6, ARAF, BCL2L2, ALDH2, CALR, BTLA, BRCA1, AURKB, BAX, AKT3, ABL2, ACVR1B, BRSK1, ATF1, ATP1A1, ARID2, BCL11B, BTG2, APOBEC3B, BCOR, ANK1, ARID1B, AXL, BCLAF1, AKAP9, AFF4, BCL2, AFDN, ARID1A, AKT1, BMP5, ASPSCR1, ASXL1, BCL2L1, BLM, ARFRP1, ARNT, ARHGAP26, ASMTL, BCL2L12, BCORL1, BCR, ARHGEF10L, BMPR1A, ACKR3, AMER1, ABI1, ACSL3, ACVR2A, CAD, BCL9, ALOX12B, APC, BRAF, BRD3, APH1A, ALK, AR, BACH1, ATP2B3, BARD1, BCL10, BIRC6, AFF3, BAZ1A, BTK, ATM, ATR, AFF1, AURKA, BCL7A, BRD4, ATRX, BCL11A, ARHGEF12, B2M, BRCA2, ATIC, PIERCE2, ARHGEF10, AXIN1, BCL9L, CACNA1D, BAP1, BCL3, BIRC3, BUB1B, ASXL2, ACVR1, GID4
Column: 13045_2021_1211_MOESM2_ESM.docx-1-A1CF
Caption: Data from 675 TCGA samples (**2**)  Additional file 2. Supplementary Tables 1 and 2

Genes (99): CHD4, CD209, CD36, CCND2, CCNB1IP1, CRTC1, CIC, CNBP, CASP9, CREB1, CSF3R, CLTC, CTNND2, CDKN2C, CUL3, CLIP1, CCR7, CNTNAP2, CD74, COL3A1, CNBD1, CTNND1, CHEK1, CD274, CCR4, CPEB3, CASP3, CTCF, CD70, CREBBP, CCDC6, CDX2, CYP2C8, CDKN1A, CDH10, CREB3L1, COX6C, CCNE1, CD58, CBLB, CLTCL1, CTNNA2, CREB3L2, CD22, CDH17, CRTC3, CARD11, CDH1, CDKN2A, CDK8, CNOT3, CCND3, CYLD, CUL4A, CANT1, CRLF2, CUX1, CBLC, CXCR4, CHST11, CHIC2, CEP89, CCND1, CBFB, CD79B, CDC73, COL2A1, CCNC, CCT6B, CARS1, CBFA2T3, COL1A1, CYSLTR2, CDK6, CBL, CD79A, CRKL, CHEK2, CIITA, CASP8, CD28, CPS1, CTNNB1, CDK12, CKS1B, CTNNA1, CRNKL1, CSMD3, CDH11, CDKN2B, CHD2, CDKN1B, CSF1R, CHCHD7, CNTRL, CEBPA, CDK4, CYP17A1, CLP1
Column: 13045_2021_1211_MOESM2_ESM.docx-1-CAMTA1
Caption: Data from 675 TCGA samples (**2**)  Additional file 2. Supplementary Tables 1 and 2

Genes (98): ERBB2, EED, DUSP2, ETV5, ERC1, DDIT3, DDX3X, EWSR1, FANCF, FBXO11, ELF4, FBLN2, ECT2L, FBXO31, FAT4, DIS3, EPAS1, ELF3, ERG, FAM47C, FAF1, FANCA, TCF3, DDX5, FCRL4, ERBB3, EIF1AX, EZH2, ETS1, DTX1, DDB2, EZR, FEV, TENT5C, FAT3, FAM131B, DCTN1, DICER1, FANCC, DCAF12L2, EPHA3, ERCC3, ERCC5, FGF10, EML4, EPHA7, ELL, EXOSC6, FEN1, FAT1, EXT2, ERCC4, EMSY, ETV1, DGCR8, EGFR, EPS15, ETV6, DEK, DNM2, ESR1, ERRFI1, FANCE, DDR2, DUSP9, DOT1L, FES, ETV4, DNAJB1, FAS, ELN, EPHB4, FANCL, DDX6, DROSHA, ERBB4, FBXW7, EP300, ETNK1, FANCD2, ELP2, DDR1, EPOR, EXT1, EPHB1, FAM135B, ERCC2, DCC, FANCG, EIF3E, DNMT3A, FCGR2B, EPHA5, EBF1, ELK4, DDX10, EIF4A2, AMER1
Column: 13045_2021_1211_MOESM2_ESM.docx-1-DAXX
Caption: Data from 675 TCGA samples (**2**)  Additional file 2. Supplementary Tables 1 and 2

Genes (97): HDAC7, GATA2, GNAS, FNBP1, HDAC4, H2AC11, FIP1L1, GTSE1, HIF1A, H3-3A, FKBP9, FLT3, GABRA6, H1-2, H3-3B, FUS, H1-4, HOXC13, FGF23, H2BC12, FGFR4, GRM3, GPC5, H2BC11, H2AC16, GID4, FOXO3, GPHN, FGF14, FOXL2, GAS7, FGFR1, H4C9, GATA6, FH, FGFR2, GATA4, FLNA, GNA11, FOXR1, HOOK3, FOXO1, HOXC11, FLT4, H2AC6, GNAQ, HOXA11, HNRNPA2B1, HOXA9, FLCN, GATA3, FOXA1, FLI1, HIP1, GOPC, H3C2, GPC3, FGF6, GSK3B, FSTL3, GNA13, FGF3, GLI1, HGF, HOXD11, GOLGA5, FOXO4, H2BC17, GADD45B, FOXP1, HOXA13, FGFR3, GMPS, FGF4, FGF19, HERPUD1, HEY1, HLA-A, H2AC17, ARHGAP26, GATA1, GNA12, HOXD13, H1-3, HMGA2, FRS2, FHIT, HLF, HMGA1, CEP43, HDAC1, GRIN2A, ADGRA2, FLYWCH1, HNF1A, FUBP1, FLT1
Column: 13045_2021_1211_MOESM2_ESM.docx-1-FGF12
Caption: Data from 675 TCGA samples (**2**)  Additional file 2. Supplementary Tables 1 and 2

Genes (97): MAFB, KIAA1549, HSP90AB1, KDM5C, IL2, IL21R, LEPROTL1, IRF8, IGF2BP2, JAK3, KEAP1, LPP, MAP2K4, MAGED1, LMO2, LASP1, KIF5B, LMO1, KDM2B, LCP1, LEF1, KLK2, LYN, ITGAV, KLF4, IKBKB, LTK, KDM5A, KDM6A, KIT, KNL1, IGL, LYL1, LARP4B, ITK, LHFPL6, MALT1, HSP90AA1, KLHL6, LCK, KMT2C, IRF4, KNSTRN, KDSR, LIFR, KAT7, MAML2, JAK1, LRIG3, IKZF3, KAT6B, KAT6A, MAF, LATS1, IRF2, IRF1, MAP2K1, LATS2, IKBKE, INPP5D, KEL, MAP2K2, IL7R, IGK, IDH1, ISX, JAK2, IKZF1, IL6ST, LSM14A, CILK1, MACC1, LRRK2, KLF6, KRAS, IKZF2, KDM4C, INPP4B, HSD3B1, JUN, KTN1, IRS2, ID3, IRS4, INHBA, KMT2D, LZTR1, IGF1R, KMT2A, JAZF1, IDH2, JARID2, LRP1B, IGH, LMNA, KDR, KCNJ5
Column: 13045_2021_1211_MOESM2_ESM.docx-1-HRAS
Caption: Data from 675 TCGA samples (**2**)  Additional file 2. Supplementary Tables 1 and 2

Genes (96): NRAS, MSN, NCOA2, NFKBIE, MTAP, MDM4, MCL1, NIN, NCOR2, MYC, MN1, NFATC2, MYH9, MDM2, MIB1, MKI67, NFIB, KAT6A, MYO18A, MTOR, MRTFA, NCOA1, MLLT3, MECOM, MTCP1, MLH1, NR4A3, NKX2-1, MEF2B, MAP3K14, MAP2K1, NFE2L2, NF1, NBEA, MERTK, MEN1, NFKB2, MGMT, MRE11, MLLT6, NOTCH1, MAP3K6, NONO, NRG1, NCOA4, NPM1, NSD2, MAP3K7, MAPK1, MAP2K2, MPL, NAB2, MYD88, MET, NCSTN, MSI2, MSH2, NCKIPSD, MSH6, NDRG1, MUTYH, MSH3, NOD1, MYCL, MUC16, N4BP2, MB21D2, MLLT1, MYO5A, NACA, MLF1, MYOD1, MNX1, MLLT11, MKNK1, MUC1, MUC4, MEF2C, MED12, NOTCH2, MST1R, NCOR1, NOTCH3, KMT2A, MAP3K13, KMT2C, NFKBIA, MYH11, NBN, NF2, NSD1, MYB, MLLT10, MITF, MYCN, MAX
Column: 13045_2021_1211_MOESM2_ESM.docx-1-MAP3K1
Caption: Data from 675 TCGA samples (**2**)  Additional file 2. Supplementary Tables 1 and 2

Genes (97): PPM1D, PLAG1, PIK3CG, PRKCB, PREX2, PICALM, NTRK2, OMD, PPARG, NUTM1, PSIP1, NTHL1, PAG1, PATZ1, PDCD1LG2, NUTM2B, POT1, PAFAH1B2, PDGFRA, PDE4DIP, PRKAR1A, PAX7, PIK3C2B, PBX1, NSD3, PIM1, PIK3CB, PTPN11, PMS1, PLCG1, PBRM1, PIK3C2G, PLCG2, PASK, PCM1, PRKCI, PDK1, PRDM16, PPP2R1A, PRSS8, PDCD1, PCBP1, PABPC1, PTPN13, PRKACA, NUP98, PPP6C, PC, PAX5, NTRK3, P2RY8, PDGFB, PARP3, PAK3, PRDM1, PHOX2B, PPP2R2A, PPFIBP1, NUMA1, OLIG2, PRRX1, NUP93, PAX3, POLE, PTCH1, PIK3CA, PMS2, PARP2, NUTM2D, PRF1, PIK3R1, PCLO, PRKN, NTRK1, PML, NUP214, PRKDC, POLD1, PARP1, POLG, PER1, PDGFRB, PAX8, NT5C2, PDCD11, POLQ, PTK6, PALB2, PRPF40B, CD274, PIK3R2, PRDM2, PHF6, PTEN, POU5F1, POU2AF1, PRCC
Column: 13045_2021_1211_MOESM2_ESM.docx-1-NSD2
Caption: Data from 675 TCGA samples (**2**)  Additional file 2. Supplementary Tables 1 and 2

Genes (98): SMARCA4, SALL4, SGK1, RGS7, SET, SMAD4, SETDB1, RSPO2, RFWD3, RICTOR, SEPTIN5, RPL10, RPTOR, SH2B3, RUNX1T1, SLC34A2, PTPRT, RANBP2, RBM10, SEPTIN6, SH3GL1, SDHD, RMI2, RSPO3, S100A7, SETD1B, SFRP4, SMARCE1, SIX1, ROS1, SMC3, SDC4, RGPD3, PTPRC, SMARCB1, REL, SKI, RAD52, RAD21, RHOH, SEPTIN9, RAD51B, SMAD2, SERP2, RHOA, ROBO2, SETBP1, RABEP1, PTPRK, RNF43, RBM15, RALGDS, SMAD3, PWWP2A, RASGEF1A, SNCAIP, RB1, SETD2, SIRPA, RNF213, SIX2, SLC45A3, RPL22, RAC1, SDHB, RAD51, SBDS, RET, RAD17, S1PR2, SFPQ, RUNX1, RAP1GDS1, RECQL4, SMARCA1, RARA, SMC1A, SDHA, SDHAF2, RPN1, PTPRD, INPP5D, RAD54L, RPL5, RAD50, SMO, RAD51C, RELN, QKI, SHTN1, RAD51D, RAF1, SDHC, SF3B1, SMARCD1, PTPRO, PTPN6, PTPRB
Column: 13045_2021_1211_MOESM2_ESM.docx-1-PTPN2
Caption: Data from 675 TCGA samples (**2**)  Additional file 2. Supplementary Tables 1 and 2

Genes (95): TRIP11, TCL1A, TEK, STRN, STAT4, TBX3, TNFRSF11A, TRB, TFE3, THRAP3, TP53, SSX1, TSC2, TRAF7, SOX21, TET2, SOCS2, STAT5A, TAF1, STAG1, STIL, TAF15, TRIM33, TBL1XR1, SS18, TNFRSF17, TPM3, TCF7L2, TEC, TYK2, SYK, STAT5B, TLL2, TOP1, TFG, TCF12, TRG, TNFAIP3, TP63, SNX29, TNC, FAS, TRIM24, TNFRSF14, TAL2, TPM4, TRAF5, TSHR, SOX10, TCF3, STAT6, SPEN, SOX9, TAL1, TFEB, SS18L1, TGFBR2, SUFU, STK11, TMEM127, CDC50A, SUZ12, TIPARP, SRSF3, TPR, SOX2, SRSF2, TRIM27, TYRO3, TLX3, SPOP, TCEA1, TERT, TFRC, TRA, SOCS3, TRAF3, TLX1, SSX4, SSX2, STAT3, TRAF2, SPECC1, TUSC3, SRGAP3, TET1, SRC, TSC1, STAG2, TMPRSS2, TFPT, SOCS1, TENT5C, TRRAP, TRD
Column: 13045_2021_1211_MOESM2_ESM.docx-1-SND1
Caption: Data from 675 TCGA samples (**2**)  Additional file 2. Supplementary Tables 1 and 2

Genes (44): CCN6, ZNF24, WRN, YWHAE, ZMYM2, XBP1, ZNF429, ZFHX3, WAS, USP8, UBR5, ZNF384, WT1, ZNF521, WDR90, ZNRF3, VTI1A, XRCC2, WDCP, ZNF331, ZMYM3, ZCCHC8, ZRSR2, ZNF703, NSD3, VEGFA, VHL, U2AF2, ZBTB16, YY1AP1, ZNF217, XPA, WWTR1, ZNF479, ZEB1, USP44, NSD2, XPC, XPO1, VAV1, WIF1, WNK2, USP6, AMER1
Column: 13045_2021_1211_MOESM2_ESM.docx-1-U2AF1
Caption: Data from 675 TCGA samples (**2**)  Additional file 2. Supplementary Tables 1 and 2

Paper: PMC8638100
